Paper: PMC5756916
Source: Rummagene, which extracts columns of genes from supplementary tables. Genes are given as human symbols even where the study used another organism, and not in the table's order.

Column: ajas-31-1-138.nxml--Gene_name
Caption: of the significant up- and downregulated genes and their biological processes are listed in **Table 2**  Up- and downregulated genes in the kidney samples of DON (8 mg/kg) and ZEN (0.8 mg/kg) dietary treatment groups of pigletsKIF20ACYP1A1IgHBTDHBMHIST1H2BCCESMYOM2STMN1IL10RBCXCL9CXCL10LYZCES1ABCB8CCL4ALDH7A1C4BPACYP2B22IGFBP4PLTPSQRDLTHBS4CYP4X1CYP4A24OAS2PTPRCIGLC1ANGPTL4PDK4SLAM9
Genes (24): CXCL10, THBS4, C4BPA, CXCL9, PDK4, PTPRC, CCL4, PLTP, MYOM2, ABCB8, STMN1, CYP4X1, CES1, IL10RB, OAS2, CYP1A1, SQOR, ALDH7A1, HBM, LYZ, IGFBP4, KIF20A, BTD, ANGPTL4
